Paper: PMC12811296
Source: Rummagene, which extracts columns of genes from supplementary tables. Genes are given as human symbols even where the study used another organism, and not in the table's order.

Column: 41398_2025_3776_MOESM2_ESM.xlsx-Differentially_Expressed_Genes-Log2_fold_change_p-values_and_adjusted_p-values_for_differentially_expressed_genes_from_the_analyzed_datasets
Genes (875): A2ML1, ABCA6, ACBD6, ACER2, ACOX1, ACP7, ACTA2, ACTL6A, ACTMAP, ACVR1B, ADAMTS15, ADAP1, ADCY4, ADCY5, ADGRB1, ADI1, AGGF1, AGPAT2, AGTR1, AK9, AKAP1, AKAP6, AKIP1, AKIRIN2, AKR1C4, ALB, ALK, AMZ1, ANAPC5, ANAPC7, ANGPT1, ANKH, ANKRD1, ANKRD34A, ANKRD36B, ANTXRL, AP1G2, APOL5, AQP11, AQP4, ARAF, ARAP1, ARHGDIG, ARHGEF26, ARID3A, ARIH2, ARL5A, ARL6IP6, ARLN, ARSL, ARX, ATF2, ATG16L1, ATG3, ATOSA, ATP2A3, ATP6V1C2, ATP8B3, AURKB, B3GNT8, B4GALNT1, BANP, BCL2A1, BCL2L2-PABPN1, BCOR, BCORL1, BCR, BEND5, BET1L, BEX1, BIRC5, BLID, BLM, BMAL2, BNIP1, BPHL, BTBD1, BTN3A1, C16orf46, C1orf105, C1orf115, C1orf35, C20orf202, C21orf140, C2CD2L, C3orf18, C4orf33, CA6, CA7, CACNB2, CACYBP, CALML3, CAMKK2, CANX, CAPN8, CASP12, CASP8AP2, CAV3, CCAR2, CCDC126, CCDC30, CCDC69, CCDC71L, CCDC73, CCDC85A, CCER1, CCL20, CCNC, CCNJL, CCNL2, CCR2, CCR3, CCR6, CCR7, CCR9, CD1A, CD200R1L, CD226, CD244, CD247, CD300C, CD3G, CD52, CD72, CD79B, CD83, CDC14B, CDC20, CDC42EP4, CDCA5, CDH22, CDK15, CDK17, CDK5RAP2, CELF2, CENPP, CEP97, CERK, CES3, CFAP184, CFAP300, CFAP47, CFC1, CHD1L, CHD2, CHKB, CHN2, CHST9, CHTOP, CIAO2A, CIAPIN1, CIB3, CIBAR1, CIMAP2, CISD3, CIZ1, CLASRP, CLCN7, CLIC5, CLK2, CMAS, CMTM2, CNN2, CNOT12, CNR2, CNRIP1, COG8, COL14A1, COL6A5, COPB2, CPNE6, CPPED1, CRIPT, CRYL1, CS, CSPG4, CTBS, CTDP1, CTR9, CTRL, CTSA, CUL3, CXCR4, CXCR6, CXorf49, CYB5R4, CYSLTR2, DACH1, DACT2, DAZAP2, DCLK1, DCPS, DCTN5, DCUN1D3, DDAH1, DDHD2, DDX3Y, DDX4, DDX46, DDX53, DECR2, DENND4A, DENR, DFFB, DGKE, DGKQ, DHX16, DHX37, DHX40, DIP2B, DISP2, DLEC1, DLGAP4, DMTN, DNAAF10, DNAH11, DNAH3, DNAJB1, DNAJC15, DNAJC21, DNLZ, DOCK4, DOCK6, DOK7, DOP1A, DOP1B, DPF3, DPY19L4, DRC5, DTL, DUSP12, DUSP18, DXO, DYNC2H1, DYNLRB2, DZIP1, EARS2, EEA1, EFHC2, EHD2, EHD4, EIF1B, EIF2D, EIF3A, EIF5A, ELANE, ELF3, ELK4, ELOVL1, ENDOD1, ENTPD5, EOLA1, EPB41L1, EPX, ERBIN, ERCC6L2, ERICH1, ERMN, ERMP1, ERP27, ERP29, ERP44, ERV3-1, ESCO1, ETV7, EXOSC2, EXTL3, EYA4, F3, FAM111B, FAM13B, FAM174B, FAM209A, FAM241A, FANCB, FANCD2, FBXL17, FBXO10, FBXO11, FBXO15, FBXW4, FCGBP, FCGR2C, FCRLB, FEZ2, FGA, FHIP2B, FHL2, FIP1L1, FLAD1, FLRT1, FMNL2, FNBP1, FNIP2, FOXRED2, FSD1, FUNDC2, FXYD2, GAB4, GABARAP, GALNT17, GALNT4, GCSAML, GDPD2, GIMAP1-GIMAP5, GIMAP5, GIMAP7, GKAP1, GLO1, GNAO1, GNE, GNG8, GNPTAB, GNRH2, GOLGA2, GOLGA8M, GOLGA8O, GOLIM4, GOSR1, GPA33, GPAA1, GPAT2, GPATCH2L, GPATCH3, GPR108, GPR150, GPR173, GPX2, GPX8, GRK1, GRXCR1, GSC, GSG1, GUCA1C, GYPA, GZMH, GZMM, H1-3, H1-7, H3-4, H4C9, HARS2, HBA2, HBB, HDAC9, HDHD2, HEMGN, HHAT, HHATL, HNRNPA1L2, HNRNPH1, HNRNPH2, HNRNPUL2, HPCA, HS3ST2, HSPBP1, ICAM1, ICOSLG, ID1, IDO1, IFI16, IFIH1, IFIT1B, IFT20, IFT25, IL17RD, IL18BP, IL19, IL23R, IL2RA, IL3, IL9, IMMP1L, INPP1, INTS6, IREB2, IRF8, IRGQ, ISCU, ITGA4, JRK, KANK2, KANTR, KCNA3, KCNA4, KCNAB3, KCNB1, KCND2, KDM5D, KDM6A, KDM6B, KIAA0586, KIF4A, KIN, KIR3DL2, KIRREL1, KLF16, KLHL7, KLRD1, KLRF2, KPNA2, LACC1, LAMP1, LBP, LCE1A, LCN12, LCT, LDAF1, LETM2, LEUTX, LGALSL, LGSN, LHFPL3, LIMS2, LINGO3, LPAR1, LPAR6, LPCAT1, LPO, LRATD1, LRFN4, LRIG2, LRIG3, LRP11, LRP6, LRPAP1, LRRC17, LRRC38, LRRC71, LRRC8D, LRRD1, LTB4R, LUC7L, LY6G5C, LYRM1, LYVE1, MAN2B1, MANBA, MAP2K1, MAP4K4, MAP6, MAP7D3, MAPK8IP1, MAPKAP1, MARCHF1, MARK4, MB21D2, MCCD1, MCPH1, MDGA1, MDN1, MED30, MELTF, MGAT4A, MGAT5B, MICAL2, MLEC, MMGT1, MMP26, MMRN1, MON1A, MPL, MPND, MPPED1, MPRIP, MREG, MROH9, MRPL50, MRPS18B, MRS2, MST1, MTERF2, MTHFS, MTPN, MYCBP, MYDGF, MYEOV, MYL12B, MYO1A, MYRIP, N4BP3, NAA30, NAB2, NALF1, NANS, NAPEPLD, NCEH1, NCKAP1, NDUFA11, NDUFAF6, NEGR1, NEK4, NEK5, NENF, NEU4, NFATC3, NFE2L2, NGB, NHLRC4, NIP7, NKTR, NKX1-1, NLRP10, NMT2, NOB1, NOD2, NOSIP, NPEPL1, NPFF, NPFFR1, NPHS1, NPTX1, NR1H4, NR2C2, NR2C2AP, NRAP, NRDC, NRXN3, NSMCE1, NT5M, NUCLEOLIN, NUP155, NUP54, NUP98, NWD2, OAT, OCSTAMP, OIP5, OLFM3, ORAI2, OSBPL10, OSBPL3, OSTC, OTOG, OVOL1, P2RY11, P2RY4, P3H1, PARG, PARN, PARP10, PAX6, PAXIP1, PC, PCDH10, PCGF5, PCYT1B, PDE1C, PDE8B, PDGFC, PDGFRL, PDXK, PEAR1, PELI2, PGGHG, PGLYRP3, PHKA1, PI3, PIAS3, PIGF, PIGH, PIK3R3, PIM2, PIM3, PIWIL3, PKIG, PLA2G2E, PLCD4, PLEC, PLIN2, PLPP3, PNPLA5, POFUT1, POGZ, POLR3G, POU2F1, POU2F2, PPARGC1A, PPAT, PPEF1, PPP1R12A, PPP1R1A, PPP1R9A, PPP6C, PRDM11, PRDM9, PRDX3, PRL, PRORP, PROZ, PRPF40B, PRPF6, PRSS2, PRUNE2, PSMD7, PSMF1, PTAFR, PTGER3, PTK2B, PTPN11, PTTG1, PYDC1, QDPR, QTGAL, RAB11B, RAB13, RAB30, RABIF, RAC3, RAG1, RAN, RAP1GDS1, RARA, RARS2, RASGRP4, RBM26, RBM34, RBM4, RBMS3, RCC1L, RCSD1, RECK, REV3L, RFC4, RGPD2, RHOC, RHOJ, RIF1, RIOK1, RLIM, RMDN2, RMI1, RNF103-CHMP3, RNF212B, RPL36A-HNRNPH2, RPP38, RPS26, RPS4Y1, RPS4Y2, RTL1, RUFY4, RUNDC1, S1PR2, SAC3D1, SAMD10, SAR1B, SAXO4, SAYSD1, SCAMP3, SCLY, SCML2, SCX, SDK2, SELE, SENP5, SENP6, SEPTIN7, SERBP1, SERPINB7, SETDB2, SFN, SGSH, SHISA6, SHISA9, SHOC2, SIGLEC10, SIRPA, SIVA1, SKIDA1, SLA2, SLC12A4, SLC14A2, SLC15A5, SLC16A14, SLC20A1, SLC20A2, SLC23A3, SLC25A30, SLC26A2, SLC30A8, SLC35F3, SLC41A1, SLC5A4, SLC9A9, SLFNL1, SMC1B, SMURF2, SNF8, SNRPB, SNX21, SNX24, SOCS4, SOHLH1, SORCS3, SP4, SPAM1, SPDYE1, SPIC, SPINT3, SPMIP3, SPMIP8, SPOP, SPSB2, SREK1IP1, SRP54, SRSF11, SRSF12, SS18L2, ST3GAL3, ST6GAL1, ST6GAL2, ST6GALNAC2, ST8SIA2, STAT6, STK32A, STRADB, STRIP1, STT3A, STXBP2, SUGT1, SUPT7L, SURF1, SURF6, SVOP, SYBU, SYCE1, SYCP2L, SYDE1, SYNJ2, SYNPO2, TAB3, TACR1, TAF12, TAGAP, TAGLN, TAGLN3, TARBP2, TBC1D31, TBXAS1, TCERG1L, TCF4, TECTB, TEX47, TFAM, TGFB2, TGM2, THBS4, THOC2, THUMPD3, TICAM2, TIFAB, TIMM13, TIMM44, TIPE1, TK1, TLR1, TLR2, TMEM102, TMEM116, TMEM125, TMEM182, TMEM200B, TMEM35B, TMEM38B, TMEM67, TMEM87B, TMEM94, TMTC1, TMX4, TNFAIP3, TNFRSF10B, TNFRSF14, TNK1, TOE1, TOGARAM1, TOMM5, TPH2, TPPP, TRAF1, TRAM1, TRAPPC2, TRDMT1, TRIM39, TRIM41, TRIM48, TRPC5, TRPV4, TSC2, TSKS, TSPAN14, TSPAN19, TSPO, TTC39A, TTC8, TTLL4, TUSC3, TVP23C-CDRT4, TXN, U2AF1L4, UBA2, UBAP1, UBE2D3, UBE2I, UBR2, UBR3, UGDH, UGT2B28, UNC5D, UPK1A, USP15, USP16, USP17L10, USP19, USP34, USP44, USP49, USP9Y, USPL1, UTP18, UVRAG, UXT, VASH2, VCX, VILL, VKORC1L1, VPS11, VPS18, VPS33A, VPS72, WASF2, WDR54, WDR59, WDR83, WIF1, WIPF2, WNT10B, XK, XKR3, XPO6, YAP1, YTHDF1, ZBTB41, ZDHHC20, ZFP36L2, ZFYVE1, ZHX1, ZHX3, ZMAT3, ZMAT5, ZMYM3, ZMYM5, ZMYND11, ZNF140, ZNF208, ZNF213, ZNF219, ZNF225, ZNF260, ZNF44, ZNF440, ZNF441, ZNF446, ZNF461, ZNF518B, ZNF609, ZNF619, ZNF658, ZNF662, ZNF674, ZNF701, ZNF843, ZNF878, ZNHIT6, ZSCAN1, ZW10

Column: 41398_2025_3776_MOESM2_ESM.xlsx-Differentially_Expressed_Genes-Unnamed_10
Genes (340): ABCA13, ABCG1, ABHD2, ABL2, ACP3, ACSS3, ACYP1, ADSL, AICDA, ALG5, AMZ2, ANKLE2, ANP32A, ANTXR2, APH1B, APMAP, AQP2, ARID3A, ASIC1, ATOSB, ATP6V1B2, BAIAP2, BASP1, BCAR1, BCL2L13, BIRC3, BMP2, BORA, BRD4, BST1, BTG3, C11orf87, C1orf174, C5AR1, CACUL1, CAPN3, CBL, CBX1, CCDC50, CCPG1, CD2, CD82, CD86, CD93, CD99, CDC42EP4, CDK14, CDK19, CDK5R2, CEACAM1, CHST15, CILP2, CLEC5A, CLPX, CMC1, CMIP, CNTLN, COA1, COL17A1, COMMD7, CPD, CPM, CPQ, CSF2RA, CSNK2A2, CTNNA3, CTPS1, CTSG, CXorf65, CYRIA, DAB2IP, DCHS2, DCLK1, DCUN1D5, DDB1, DDX3X, DGKE, DIMT1, DNAH10, DNAJB8, DNAJC5, DNHD1, DPY19L4, DPYD, DTWD1, DYNLT5, DZIP1, EDNRB, EIF3H, EIF3K, EIF3M, EIF5A2, ERG, ETNK1, EVI2B, EXOSC8, EXTL3, F11R, FARSB, FBLIM1, FBLN2, FBN2, FBXL20, FGF3, FGFR1, FIRRM, FKBP11, FLT4, FOSL2, FOXN4, FOXO3, GAB2, GABBR2, GFRA2, GLUL, GNB5, GNL3L, GNS, GOLGA2, GSK3B, GTF3A, H1-0, H6PD, HECW2, HEY1, HLA-DPA1, HM13, HOXD11, HSPA14, IGF2R, IGFBP5, IL20RA, IL24, IL2RA, IL6R, IQCB1, IRF8, ISLR2, ITGB3BP, ITGB7, KASH5, KCNE3, KDM4B, KDM6B, KIAA0319L, KIAA0930, KIF13A, KLHL18, KPNB1, LAMP2, LEAP2, LETMD1, LINGO3, LMTK2, LPIN2, LRP2BP, LRRC4, MAGOHB, MAPK1, MBD2, MCU, MEF2D, MEFV, MEGF9, METTL23, METTL5, MLPH, MLXIPL, MME, MMP9, MOS, MRPL1, MRPL39, MRPS22, MRPS23, MRPS25, MSI2, MSR1, MYBL1, MYO3B, NADK, NCF2, NCOA2, NCOR2, NDEL1, NDUFA9, NDUFS4, NIT2, NOP58, NR2C1, NRBF2, NSMCE4A, NUDT13, NUMB, NUP42, NUP43, NUP88, ODF2L, OLR1, OPA3, OPHN1, OPN1SW, ORAI2, ORMDL1, OXA1L, P2RX5, PACSIN2, PAK1, PAK2, PAPPA2, PAPSS2, PCDHB11, PCDHGB7, PCSK2, PCYOX1L, PDCD2L, PDLIM4, PDPK1, PICALM, PIGL, PLA2G3, PLEKHO2, PMS1, PNO1, POLR2K, POP5, PPIL3, PPP1R3D, PPP3CC, PRCP, PRUNE2, PSEN1, PSME3, PTPRE, PTPRJ, PVR, PYROXD2, R3HDM4, RAB27A, RAB31, RAB3D, RAB5C, RAB7A, RAD52, RALBP1, RAPGEF2, RASSF2, RBIS, RCOR1, RERE, RHOBTB1, RMND5A, RNASEL, RNF145, RNF151, RNF19B, RNF24, RPAP2, RPL11, RPRD1B, RPS3, RRAGC, RSPH3, RTF1, RTN3, RUNDC1, RWDD2B, SACK1C, SDCBP, SDS, SEC14L1, SERPINB8, SH3BP5L, SHANK2, SHROOM4, SIGMAR1, SLA, SLC12A6, SLC27A2, SLC38A4, SNX27, SORBS1, SOS2, SPDEF, SPOCK3, SPRED2, SREBF1, SSH1, STAB2, STAT3, STK4, STX11, TADA2B, TASOR, TBC1D1, TBC1D30, TBL1X, TIA1, TIMM17A, TIRAP, TLE4, TMCC1, TMEM116, TMEM127, TMEM50B, TMEM92, TMX4, TNFRSF8, TP53RK, TP63, TPD52, TPM3, TRAF4, TRAF5, TRAFD1, TRAT1, TRDMT1, TRIB1, TRMT13, TRNAU1AP, TRNT1, TXNDC15, U2SURP, UBN1, UBR2, URI1, VAV3, VDR, VPS29, VPS45, VSIG4, VWA3B, WAC, WASF2, WLS, WNK1, ZBTB20, ZFAND3, ZNF268, ZNF57

Column: 41398_2025_3776_MOESM2_ESM.xlsx-Differentially_Expressed_Genes-Unnamed_14
Genes (97): ACTL7A, APOL5, ASCL2, BICDL2, CATSPERH, CCDC188, CCDC93, CCR6, CD2, CDK11A, CEBPA, CENPK, CLPSL2, CT45A3, CT83, CXorf58, CYP2A13, DEFB116, DEFB126, DEFB130A, DEFB130B, DNAJB8, EBLN1, ELOVL3, ERVV-2, GAS6, GMCL2, GPR152, GSC, H1-1, H4C4, HBG1, HMGXB4, IFNA2, IL1R2, IL2RB, IL37, ISLR, KLHL30, KLHL40, KRT33A, KRTAP3-1, LCE2D, LGALS12, LGALS2, MAGEA2, MAGEA2B, MID1IP1, MYL2, NPW, NR0B1, NR0B2, OR10S1, OR14A16, OR1L1, OR2B2, OR2D2, OR4N5, OR51A2, OR52W1, ORAI3, OTOP3, OVOL1, P2RX1, PASD1, PBK, PDCD1LG2, PDE6G, PIEZO1, PITX1, PLA2G2D, PLEKHO1, PPP1R21, PRB3, PTGER1, RNF148, S100A8, SACK1C, SACK1E, SLC25A52, SMIM32, SPATC1, SULT6B1, TAS1R3, TCL1B, TEX50, TINAG, TMEM174, TMEM190, TMEM247, TNNC1, UCN2, UGT2B28, VRTN, XAGE5, ZNF12, ZNF878

Column: 41398_2025_3776_MOESM2_ESM.xlsx-Differentially_Expressed_Genes-Unnamed_19
Genes (263): A4GALT, ABCB10, ABCC6, ABHD14B, ABHD4, ACSL5, ACVRL1, ADAMTS9, ADAMTSL4, ADO, ALPK1, ANGPT2, ANKRD33B, ANXA1, AOC2, APOL6, AQP12B, ASMTL, BACE2, BAG3, BCL3, BCL6, BCO1, BOC, C11orf91, C1R, C1S, C1orf226, C2, C2orf15, C4orf50, CARD19, CASP1, CASP4, CCSER1, CD40, CD44, CDH5, CDKN1A, CEACAM19, CGAS, CHI3L1, CHML, CISH, CITED2, CLEC18B, CLIC1, COA1, COL4A1, COL4A2, COLQ, COX19, CP, CPNE1, DDX3Y, DEPP1, DERL3, DLX4, DUSP4, EBI3, EFNA1, EIF1AD, EIF1AY, EPHA2, EPOR, ETV5, F11R, FANCG, FCGR3A, FERMT3, FES, FREM2, FRMD6, GALNT16, GCKR, GCNA, GJA3, GPR35, GPR4, GPRC5A, GRHL3, GSDMD, HAP1, HDAC10, HDAC7, HDHD3, HELB, HLA-DQB1, HLA-E, HLTF, HMOX1, HS3ST3B1, HSD3B7, HSP90AA1, HYAL1, ICAM1, IFI16, IFITM2, IFITM3, IL10RB, IL15RA, IL18BP, IL1R1, IL4R, INHA, IRF1, IRF9, ITGA5, ITGB3, ITPKC, JAK3, KCNA3, KCNE4, KCNJ16, KCNN4, KCNS3, KDM5C, KDM5D, KLK14, LAT2, LBH, LDLR, LIF, LILRB3, LIMK2, LRFN2, LTBR, MAFF, MAP2K3, MAP3K14, MC1R, METTL16, MICA, MICB, MKNK2, MLKL, MLXIP, MPV17, MROH6, MSLN, MSN, MT1A, MTMR7, MUC1, MYCBPAP, MYD88, NFKB2, NLGN4Y, NLRC5, NME2, NOP2, NOS3, NPC1L1, NPR3, NTN4, NUDT17, OSM, OSMR, P2RY6, PCDH11Y, PDLIM4, PHOSPHO2, PLAUR, PLIN2, PLK1, PLSCR1, PML, PNP, PODNL1, POLE2, PPP2R3B, PRLHR, PSMB9, PSMG4, PSPC1, PUDP, PXN, PYROXD1, RAB5B, RALGDS, RAPH1, RASGRP4, RBMS2, RCAN2, RCC1, RELA, RGL3, RHBDF2, RPS4Y1, RSAD1, RUNX3, RWDD2B, SAMD5, SBNO2, SCN7A, SECTM1, SELE, SEMA3F, SERPINA1, SERPING1, SERPINH1, SFN, SHMT1, SLC11A1, SLC16A13, SLC17A9, SLC22A14, SLC25A34, SLC26A6, SLC50A1, SLCO4A1, SMTNL1, SNAI1, SOCS3, SPOCD1, SPR, STAT3, STC1, STIP1, STXBP2, TAGLN2, TAP1, TBL1Y, TBX19, TDP2, TEAD4, TGM2, THRSP, TIMP1, TM4SF1, TMBIM1, TMEM216, TMEM79, TMPRSS3, TMSB4Y, TNFRSF10D, TNFRSF12A, TNFRSF1A, TNFSF14, TNIP2, TP53, TPD52L2, TPRA1, TPST1, TRIB2, TRIM47, TRNAU1AP, TRPV4, TUBB6, TULP3, TYMP, USP9Y, UTY, VTI1A, YBX3, ZBED1, ZDHHC18, ZFX, ZFY, ZNF180, ZNF473, ZNF761, ZNF878

Column: 41398_2025_3776_MOESM2_ESM.xlsx-Differentially_Expressed_Genes-Unnamed_24
Genes (394): A3GALT2, ABT1, ACP2, ACVR1B, ADAM12, ADARB1, ADCY2, ADGRL3, AMIGO3, ANKK1, AP3B1, APEH, ARB2A, AREL1, ARFGEF2, ARHGAP1, ARHGEF25, ARIH2, ARVCF, ASCC3, ASIC2, ASTN2, ASXL3, ATF6B, ATP1A3, AVIL, B3GLCT, BAD, BAG5, BAHD1, BANK1, BAZ2B, BCHE, BPTF, BSN, BTG3, BTN1A1, BTN2A1, BTN3A2, BTN3A3, C17orf58, C3orf62, C6orf15, CABP1, CACNA1C, CACNA1E, CAMKV, CCDC71, CCDC87, CCDC91, CCS, CD40, CDH13, CDH18, CDH9, CDHR4, CDK4, CELF4, CHADL, CHML, CIMIP7, CKB, CLOCK, CLP1, CNOT4, CNTN5, CNTNAP5, COA8, COP1, COQ8A, CPNE8, CRB1, CSE1L, CSMD1, CSMD3, CTNNA2, CTNNA3, CTNND1, CYP27B1, DAG1, DARS2, DCC, DCDC1, DDB2, DENND1A, DENND1B, DLST, DND1, DRD2, DYNC1I2, EEF1AKMT3, ELAVL2, EP300, EPHB2, ERBB4, ERC2, ESR1, ESR2, ESRRG, ETV1, EXD3, EYS, FADS1, FADS2, FAM120A, FAM120AOS, FANCL, FEN1, FES, FHIT, FLRT1, FOXP1, FOXP2, FURIN, GABRA1, GIGYF2, GINM1, GMPPB, GPC5, GPC6, GPR137, GPR155, GPX1, GRIA1, GRM5, GRM7, GRM8, GTF2IRD1, H1-5, H2AC11, H2AC14, H2AC16, H2BC13, H2BC15, H3C11, H3C12, H4C13, HARS1, HARS2, HERC1, HMGN4, HS6ST3, HSPA1A, HSPD1, HSPE1-MOB4, IGSF6, IHO1, IK, INPP4B, INSYN1, IP6K1, IPO11, ITGB6, ITIH4, KATNA1, KCNJ13, KDM2B, KDM3A, KIAA1143, KIF15, KIF2A, KIF5A, KIRREL3, KLC1, KLHDC8B, L3MBTL2, LAMB2, LATS1, LIN28B, LINGO1, LRFN5, LRMDA, LRP1B, LRP4, LRRC3B, LSAMP, LST1, LTBP3, MACROD1, MAD1L1, MAGI2, MAML3, MARK3, MBNL1, MED19, MED24, MEF2C, MEGF11, METTL1, METTL9, MFAP3, MIER1, MLEC, MOB4, MPPED2, MR1, MSANTD1, MST1, MUSTN1, MYBPC3, MYRF, NAA11, NCAM1, NCOA5, NCS1, NDUFS3, NEGR1, NEK7, NICN1, NKAPL, NOL4L, NRDC, NRG1, NRXN1, NT5DC2, NTM, NUP43, OLFM4, OPCML, OR12D3, OR2B2, OR9Q1, OS9, OTOA, OTX2, P4HTM, PACRG, PAX5, PAX6, PCDH9, PCDHA1, PCDHA2, PCDHA3, PCDHA4, PCDHA5, PCDHA6, PCLO, PCMT1, PCNP, PDCL2, PDE4B, PER1, PGBD1, PHF2, PIP4P2, PLA2R1, PLCG1, PLCL1, PMFBP1, POGZ, PPP2R2B, PPP3CC, PPP6C, PRDM5, PRKAR2A, PRKN, PRMT6, PROX2, PRR16, PRSS16, PSEN2, PSORS1C1, PSORS1C2, PTCH1, PTPMT1, PTPRD, QRICH1, RAB27B, RABEPK, RAD51, RANGAP1, RBFOX1, RBKS, RBM14-RBM4, RBM4, RBM5, RBMS1, RCN1, RERE, RFTN2, RHOA, RMDN3, RNF123, ROBO2, RPS6KA5, RPS6KL1, RSRC1, RTN1, SALL1, SAMD3, SAMD5, SAMD8, SCAI, SCYL1, SDK1, SELENOH, SEMA6D, SERPING1, SF3B1, SFMBT1, SGCD, SGCZ, SGIP1, SHANK2, SHISA9, SHOX2, SLC17A3, SLC35D1, SMYD3, SNORC, SORCS3, SOX5, SP9, SPMIP7, SPPL3, SPRY2, STAB1, STAU1, STIMATE, STIMATE-MUSTN1, STK24, STK32A, STRA6, SUDS3, TAFA2, TAL1, TAOK3, TBC1D21, TBCA, TCAIM, TCF4, TCTA, TEF, TENM2, TMEM106B, TMEM107, TMEM161B, TMEM165, TMEM258, TMEM42, TMX2, TOB2, TOPAZ1, TOX, TRAF3, TRAIP, TRIM27, TRIM32, TRMT10C, TRMT61A, TSFM, TSPAN31, TTC12, TYR, UBA7, UBE2M, USP19, USP3, USP4, VAMP2, VRK2, WDR55, WHR1, XRCC3, YLPM1, ZBTB37, ZC3H7B, ZCCHC7, ZDHHC5, ZFHX3, ZFHX4, ZKSCAN3, ZKSCAN4, ZKSCAN7, ZKSCAN8, ZMAT2, ZMYND8, ZNF165, ZNF184, ZNF197, ZNF322, ZNF35, ZNF423, ZNF445, ZNF501, ZNF502, ZNF536, ZNF638, ZNF660, ZNF852, ZSCAN12, ZSCAN16, ZSCAN31, ZSCAN9
